Source: Rummagene, which extracts columns of genes from supplementary tables. Genes are given as human symbols even where the study used another organism, and not in the table's order.

Genes (38): BASP1 CCDC146 CCL1 CD69 CDH5 CRB1 CYSLTR1 FMN1 GATA4 GNLY IGSF1 IL21 ISLR2 ITGB2 KCNG1 KCNQ2 KIAA1217 KRT17 KRT33A LPAR3 MSC NPNT P2RX3 PAMR1 PDE1C RCAN2 SMAD9 SPON2 TCF7L1 TDRD1 THBD TIE1 TMTC1 TTBK1 UPK3BL1 VNN1 ZCWPW1 ZNF618
Column: 41598_2023_Article_45458.nxml--Gene_name
Caption: of leukocytes of low and high passage were compared resulting in a total of 56**1**  Top 40 up- and down-regulated host genes in attenuated passage based on the log2FoldChange and padj valueUPK3BL1P2RX3KCNQ2KRT17PAMR1KIAA1217THBDCRB1ISLR2SPON2TIE1MSC−IGSF1FMN1CCL1CDH5KRT33AITGB2PDE1CNPNTRF00410TDRD1KCNG1TMTC1RF00071GATA4GNLYCCDC146RCAN2TTBK1TCF7L1IL21CYSLTR1ZCWPW1BASP1VNN1SMAD9LPAR3CD69ZNF618

Genes (69): AKAP7 ANPEP APOL3 ARSI BMP1 CAPN3 CAPN6 CCDC126 CCL1 CD69 CD80 CDA CHAC1 CHN1 CSPG4 DEGS2 DMRT2 DOCK2 ELOVL7 EPHB3 ESAM ETV5 EVA1B FAM89A FMN1 GHR GRAMD1C GSTO2 HIVEP2 IKZF3 ITGB6 KIF5A KRT17 LCAT LRRC32 LTA LTB MICAL2 MLF1 NKAIN2 NKX2-1 NR4A3 OCIAD2 P2RX3 PACSIN3 PROM1 PTGER4 RIN3 S1PR4 SAMD4A SDS SFI1 SGK3 SH2D4A SLC45A1 SMAD6 SOCS2 SYTL2 TMEM232 TMEM54 TRIM9 TTC9B UNC13A VIM WDR86 YBX2 ZC3H12D ZNF382 ZNF548
Column: 41598_2023_45458_MOESM1_ESM.docx-1-Gene_name
Caption: retained after sequential rounds of quality filtering were mapped to the ensemble B. taurus ARS-UCD**1**  Supplementary Information

Paper: PMC10598219
